Gene lists read by software from the paper's tables and supplementary files (Rummagene). Names were converted to human gene symbols, whatever the organism studied; row order is not kept.

Genes (2217): ABCF1, ACADM, ACAT1, ACTG2, ACTN3, ACTR3B, ACY1, ADH1B, ADH1C, ADI1, AFAP1L2, AFDN, AFG2A, AGK, AGRN, AIF1, AK2, AKR1C3, AKR1C4, AKT2, ALDH4A1, ALDH6A1, AMBP, ANKS1A, ANXA7, AOC3, AP1B1, AP1M1, AP2A1, AP2M1, AP3D1, APEH, APIP, APOA2, APOB, APOC3, APOD, APOE, APOH, APOL2, APOOL, APPL2, APRT, ARCN1, ARHGDIA, ARHGEF1, ARHGEF6, ARIH1, ARMCX3, ARPC1A, ARPC1B, ATAD3B, ATG7, ATIC, ATP12A, ATP13A1, ATP1A1, ATP1A3, ATP1A4, ATP2B3, ATP5F1A, ATP5F1D, ATP5MG, ATP5PD, ATP5PO, ATP6V0A1, ATP6V0D1, ATP6V1A, ATP6V1B1, ATP6V1B2, ATP6V1G1, ATXN10, ATXN2L, BAG5, BCAP29, BCAP31, BCAT1, BCAT2, BCCIP, BCKDHB, BCKDK, BCL2L13, BCS1L, BDH2, BIN1, BIN2, BKGD, BLMH, BRD4, BSG, BTF3L4, BUB3, BUD31, C11orf58, C11orf68, C1QB, C1QC, C7, C8B, CA1, CAD, CAMK2G, CAND1, CAPN1, CAPNS1, CAPRIN1, CAPZA1, CARHSP1, CARM1, CARS1, CASP1, CASP3, CASP6, CAT, CAVIN1, CAVIN2, CBFB, CBR1, CBR3, CC2D1A, CCDC124, CCDC90B, CCT2, CCT3, CCT8, CD109, CD14, CD151, CD163, CD2AP, CD2BP2, CD46, CD55, CD59, CDC37, CDC42, CDC42BPA, CDH1, CDH6, CDIPT, CDK5, CDKN2AIP, CELSR2, CFB, CFHR2, CFHR3, CFI, CFL1, CHCHD2, CHCHD3, CHD3, CHD4, CHERP, CHID1, CHL1, CHMP2B, CIB1, CIRBP, CISD1, CISD2, CKAP4, CKB, CKMT1A, CKMT2, CLASP2, CLDN3, CLMN, CLPTM1L, CLTC, CNIH4, CNN1, CNN3, CNOT12, CNP, COG2, COG4, COG5, COL11A1, COL14A1, COL1A1, COL1A2, COL2A1, COL3A1, COL4A1, COL4A2, COL5A1, COL5A2, COL6A2, COL6A3, COPA, COPB1, COPB2, COPE, COPS4, COPS5, COQ6, COQ9, CORO1B, CORO1C, COX4I1, COX6C, COX7A2, COX7C, COXFA4, CP, CPNE1, CPOX, CPSF1, CPSF2, CPSF3, CRABP2, CRIP2, CRMP1, CRNKL1, CRTAP, CRYAB, CRYZ, CS, CSDE1, CSE1L, CSK, CSNK1A1, CSNK1D, CSNK2A1, CST3, CSTB, CTBP1, CTBP2, CTNNA1, CTNNBL1, CTR9, CTSA, CTSB, CTSD, CTSK, CTSS, CTTN, CUL1, CUL3, CUL4A, CUL4B, CUL5, CXADR, CYB5A, CYB5B, CYB5R1, CYB5R3, CYBB, CYCS, CYRIA, CYRIB, DAD1, DAP3, DARS1, DAXX, DBNL, DBT, DCK, DCN, DCPS, DCTD, DCTN1, DCTN3, DCTN6, DCUN1D1, DDAH1, DDAH2, DDOST, DDR1, DDX1, DDX18, DDX19A, DDX19B, DDX21, DDX24, DDX27, DDX3X, DDX42, DDX46, DDX5, DDX50, DDX52, DDX54, DDX56, DDX6, DECR1, DENR, DERA, DES, DGLUCY, DHCR24, DHPS, DHRS4, DHRS7, DHX29, DHX36, DHX38, DIABLO, DIAPH1, DIAPH2, DKC1, DLAT, DLD, DLGAP4, DLST, DNAAF5, DNAJA1, DNAJA2, DNAJA3, DNAJB11, DNAJB6, DNAJC11, DNAJC13, DNAJC19, DNAJC7, DNAJC8, DNASE2, DNM2, DNMT1, DNPEP, DNTTIP2, DOCK1, DOCK2, DOCK8, DPF2, DPM1, DPP7, DPYSL2, DRG1, DSC2, DSG2, DSP, DTYMK, DUSP3, DUT, DYNC1LI1, DYNC1LI2, DYNLRB1, DYSF, EBNA1BP2, ECH1, ECM1, ECPAS, EDC3, EDC4, EDF1, EEF1A1, EEF1B2, EEF1D, EEF1E1, EEF1G, EEF2, EEF2K, EEFSEC, EFEMP1, EFHD1, EFTUD2, EHD1, EHHADH, EHMT2, EIF1B, EIF2B1, EIF2B2, EIF2S1, EIF2S2, EIF2S3, EIF3A, EIF3D, EIF3E, EIF3F, EIF3G, EIF3H, EIF3J, EIF3M, EIF4A1, EIF4B, EIF4E, EIF4G1, EIF4G2, EIF5, EIF5AL1, ELAVL1, ELMO2, ELMOD2, ELOA, ELOB, ELOC, ELP3, EMD, EMG1, EMILIN1, EML2, EML3, EML4, ENAH, ENO1, ENO3, ENOPH1, ENPP4, ENY2, EPB41, EPB41L1, EPB41L3, EPM2AIP1, EPRS1, EPS15, EPS15L1, EPS8L1, EPS8L2, ERGIC1, ERGIC2, ERGIC3, ERLIN2, ERMP1, ERP29, ESD, ETF1, ETFA, ETFDH, EVL, EVPL, EWSR1, EXOC7, EXOSC10, EXOSC9, F11R, F2, FABP3, FABP4, FABP5, FAH, FAHD1, FAHD2A, FAHD2B, FAM120A, FAM120C, FAM3C, FAM50A, FAP, FARP1, FARSA, FARSB, FASN, FASTKD4, FBL, FBN1, FBP1, FBXO21, FBXO22, FCER1G, FCHO2, FCSK, FDFT1, FDX1, FECH, FEN1, FGA, FGB, FGG, FGL2, FH, FHL1, FIS1, FKBP1A, FKBP2, FKBP3, FKBP4, FKBP8, FLAD1, FLII, FLNB, FLOT1, FLOT2, FMNL1, FMNL3, FMOD, FMR1, FN1, FN3KRP, FNBP1, FNBP1L, FNDC3A, FOLR2, FOXK1, FOXRED1, FRG1, FSCN1, FTH1, FTL, FTSJ3, FUBP3, FUS, FXR1, FYCO1, FYTTD1, G3BP1, G3BP2, G6PD, GAK, GALE, GALK2, GALNS, GALNT7, GANAB, GAPDH, GAPVD1, GART, GATAD2A, GATAD2B, GATM, GBA1, GBP1, GBP2, GBP4, GBP5, GCA, GCDH, GCLM, GCN1, GDI1, GDI2, GEMIN5, GET3, GFAP, GFM1, GFUS, GGH, GGPS1, GIMAP4, GIPC1, GIT1, GIT2, GLA, GLB1, GLDC, GLG1, GLO1, GLOD4, GLRX3, GLRX5, GLUD1, GLUD2, GMDS, GMFB, GMFG, GMPPA, GMPPB, GMPR, GMPR2, GMPS, GNA13, GNAI1, GNAI2, GNAI3, GNAO1, GNAS, GNB1, GNL1, GNL2, GNPAT, GNPDA2, GNPNAT1, GNS, GOLGA2, GOLGA3, GOLGA5, GOLIM4, GOLPH3, GOLPH3L, GON7, GOPC, GOT1, GOT2, GPD1L, GPD2, GPHN, GPS1, GPX1, GPX3, GPX4, GRB2, GRHPR, GRN, GRPEL1, GRSF1, GRWD1, GSK3A, GSK3B, GSR, GSS, GSTK1, GSTM2, GSTM3, GSTM4, GSTM5, GSTO1, GSTP1, GSTZ1, GTF2B, GTF2E2, GTF2I, GTF3C3, GTF3C5, GTPBP1, GYG1, GYS1, H1-10, H1-3, H1-4, H1-5, H1-6, H2AZ2, H3-3B, H3-4, H3C12, H4C16, HACD2, HACD3, HACL2, HADH, HADHA, HADHB, HAGH, HARS1, HARS2, HAT1, HBB, HBD, HBE1, HBG1, HBG2, HBS1L, HBZ, HCCS, HCFC1, HCK, HDAC1, HDAC2, HDGF, HDHD2, HDHD3, HDHD5, HEATR1, HEBP1, HEBP2, HERC4, HEXA, HEXB, HEXIM1, HINT1, HINT2, HIP1, HLA-A, HLA-B, HLA-C, HLA-DPA1, HLA-DPB1, HLA-DRA, HLA-DRB5, HLA-E, HLTF, HM13, HMBS, HMGB3, HMGCL, HMGN2, HMGN3, HMGN4, HMOX2, HNMT, HNRNPA1, HNRNPA2B1, HNRNPC, HNRNPL, HNRNPR, HNRNPU, HOOK1, HOOK3, HP1BP3, HPF1, HPR, HPX, HSBP1, HSD17B4, HSD17B8, HSDL2, HSP90AA1, HSP90AB1, HSP90B1, HSPA12A, HSPA14, HSPA1L, HSPA4, HSPA5, HSPA9, HSPB1, HSPBP1, HSPD1, HSPE1, HSPG2, HSPH1, HTATIP2, HTATSF1, HTRA1, HTRA2, HUWE1, HYOU1, IAH1, IARS1, IARS2, ICAM1, IDE, IDH2, IDH3A, IDH3B, IDH3G, IDI1, IDUA, IFI30, IFI35, IFIT1, IFIT2, IFIT3, IFIT5, IGF2BP2, IGF2BP3, IGF2R, IGFBP2, IK, IKBKB, IL4I1, ILF2, ILF3, ILK, ILKAP, IMPA1, IMPDH2, INPPL1, IPO4, IPO7, IPO8, IPO9, IQGAP1, IRF2BP1, IRF2BP2, ISCU, ISG15, ISOC1, ISOC2, ISYNA1, ITCH, ITGA1, ITGA5, ITGAV, ITGAX, ITGB1, ITGB2, ITGB4, ITIH1, ITIH2, ITIH3, ITIH4, ITPA, ITPR3, IVD, JUP, KARS1, KCTD12, KCTD21, KGD4, KHDRBS1, KHSRP, KIAA1217, KIF11, KIF13B, KIF1A, KIF2A, KIF5B, KIFC1, KLC4, KNG1, KPNA2, KPNA4, KPNA5, KPNA6, KPNB1, KRAS, KRI1, KRT1, KRT15, KRT16, KRT17, KRT18, KRT19, KRT3, KRT4, KRT5, KRT6A, KRT7, KRT79, KRT8, KYNU, L2HGDH, LACTB2, LAD1, LAMA3, LAMA4, LAMA5, LAMB2, LAMB3, LAMC1, LAMC2, LAMP1, LANCL1, LANCL2, LARP1, LARP7, LARS1, LARS2, LAS1L, LASP1, LBR, LCMT1, LCN2, LDHA, LDHB, LEMD2, LETM1, LGALS3, LGALS3BP, LGALS9, LGMN, LHPP, LIG1, LIG3, LIMK2, LIMS1, LIN7C, LLGL2, LMAN1, LMAN2, LMAN2L, LMNA, LMNB1, LMNB2, LMO7, LNPEP, LONP1, LPP, LPXN, LRBA, LRG1, LRP1, LRPAP1, LRPPRC, LRRC1, LRRC40, LRRC47, LRRC57, LRRC59, LRRFIP1, LRRFIP2, LSM12, LSM14A, LSM14B, LSM7, LSP1, LSR, LSS, LTA4H, LTBP1, LTBP3, LUC7L, LUM, LUZP1, LXN, LYAR, LYPLA1, LYPLA2, LZIC, LZTFL1, M6PR, MACF1, MACROD1, MACROH2A2, MAN2A1, MAN2C1, MAOA, MAOB, MAP1B, MAP1S, MAP2, MAP2K1, MAP2K2, MAP2K3, MAP4, MAP7, MAP7D1, MAPK1, MAPK14, MAPK3, MAPRE1, MARCKS, MARCKSL1, MARK2, MARK3, MAT2B, MATN2, MATR3, MBD1, MCAM, MCCC1, MCCC2, MCM2, MCM3, MCM4, MCM5, MCM6, MCM7, MCTS1, MDH1, MDH2, ME1, ME2, MECP2, MESD, METAP1, METAP2, MFAP2, MFGE8, MFN1, MFN2, MIF, MINPP1, MIPEP, MKI67, MMP2, MMUT, MNDA, MON2, MOV10, MPHOSPH10, MPI, MPV17, MRE11, MRPL1, MRPL11, MRPL12, MRPL15, MRPL18, MRPL19, MRPL24, MRPL37, MRPL39, MRPL41, MRPL45, MRPL47, MRPL49, MRPL50, MRPL9, MRPS15, MRPS17, MRPS22, MRPS23, MRPS25, MRPS31, MRPS35, MRPS5, MRPS7, MRTO4, MSH2, MSH6, MSLN, MSN, MSRA, MT1G, MT1H, MT1M, MT1X, MT2A, MTA1, MTA2, MTA3, MTAP, MTCH1, MTCH2, MTDH, MTHFD1L, MTHFD2, MTIF2, MTM1, MTMR12, MTREX, MTX1, MTX2, MUC1, MUC16, MVD, MVP, MX1, MX2, MYBBP1A, MYCBP, MYDGF, MYEF2, MYG1, MYH11, MYH14, MYH9, MYL6, MYL6B, MYL9, MYLK, MYO1A, MYO1B, MYO1C, MYO1D, MYO1E, MYO1F, MYO1G, MYO5B, MYO6, NADSYN1, NAGA, NAGK, NAGLU, NANS, NAP1L1, NAP1L4, NAPA, NAPG, NARS1, NARS2, NASP, NAT10, NBEA, NBN, NCALD, NCBP1, NCDN, NCF1, NCF2, NCK2, NCLN, NDRG1, NDRG2, NDRG3, NDUFA10, NDUFA12, NDUFA13, NDUFA5, NDUFA6, NDUFA7, NDUFA8, NDUFA9, NDUFAB1, NDUFB10, NDUFB4, NDUFB5, NDUFB7, NDUFB9, NDUFS1, NDUFS3, NDUFS4, NDUFS5, NDUFS7, NDUFS8, NDUFV1, NDUFV2, NEFH, NEFM, NEK7, NEK9, NENF, NEO1, NES, NEXN, NF1, NF2, NFIA, NFIC, NFIX, NFKB1, NFKB2, NFS1, NFU1, NFYB, NHERF1, NHERF2, NHLRC2, NIBAN2, NID1, NID2, NIF3L1, NIP7, NIPBL, NIPSNAP1, NIPSNAP2, NIT1, NIT2, NLE1, NLN, NLRX1, NME1, NME3, NMI, NMT1, NNMT, NNT, NOC2L, NOC3L, NOL10, NOL11, NOL6, NOL9, NOLC1, NONO, NOSIP, NPEPL1, NPEPPS, NPLOC4, NPM1, NQO1, NRAS, NRDC, NSDHL, NSF, NSFL1C, NSMCE4A, NSUN2, NT5C, NT5C2, NT5DC1, NT5E, NUB1, NUBPL, NUCB1, NUCB2, NUCKS1, NUCLEOLIN, NUDC, NUDCD1, NUDCD3, NUDT2, NUDT21, NUDT3, NUDT5, NUFIP2, NUMA1, NUMB, NUP107, NUP133, NUP153, NUP160, NUP205, NUP35, NUP37, NUP93, NUP98, NUTF2, NXN, OAS1, OAS2, OAS3, OAT, OBSL1, OCIAD1, OCIAD2, OGA, OGDH, OGDHL, OGFR, OGN, OLA1, OPA1, OPA3, OPLAH, ORM1, ORM2, OS9, OSBP, OSGEP, OSTF1, OTUB1, OXCT1, OXSR1, P3H1, P3H3, P4HA1, P4HA2, P4HB, PA2G4, PABPC1, PABPC4, PABPN1, PACS1, PACSIN2, PAFAH1B1, PAFAH1B2, PAFAH1B3, PAICS, PAIP1, PAK1, PAK2, PAK4, PALM2AKAP2, PANK2, PANK4, PAPSS1, PAPSS2, PARK7, PARL, PARN, PARP1, PARP10, PARP14, PARP4, PARP9, PARVA, PAWR, PAX8, PAXX, PBX1, PBX2, PBXIP1, PC, PCBP1, PCBP2, PCCA, PCCB, PCID2, PCK2, PCM1, PCNA, PCNP, PCOLCE, PCYOX1, PCYT1A, PCYT2, PDCD10, PDCD11, PDCD4, PDCD5, PDCD6, PDCD6IP, PDCL3, PDE4DIP, PDHA1, PDHB, PDHX, PDIA3, PDIA4, PDIA6, PDK1, PDLIM7, PDPR, PDS5A, PDS5B, PDXDC1, PDXK, PDZD11, PEA15, PEBP1, PEF1, PEPD, PES1, PEX11B, PEX14, PFAS, PFDN5, PFDN6, PFKL, PFKM, PFKP, PFN1, PFN2, PGAM1, PGAM2, PGD, PGK1, PGLS, PGM1, PGM2, PGM3, PGRMC1, PGRMC2, PHB1, PHF5A, PHF6, PHGDH, PHIP, PHKB, PHLDB1, PHPT1, PI4K2A, PI4KA, PICALM, PIGS, PIGT, PIN1, PIP4K2C, PIR, PITPNA, PITPNB, PITRM1, PKLR, PKN1, PKP2, PKP3, PLAA, PLCB3, PLD3, PLEK, PLOD1, PLOD2, PLOD3, PLPBP, PLS3, PLTP, PLXNB2, PML, PMM2, PMPCA, PMPCB, PMVK, PNKP, PNN, PNPO, PODXL, POFUT1, POLB, POLD2, POLDIP3, POLR2A, POLR2B, POLR2H, POLR3A, POLR3C, PON2, POR, POSTN, PPA1, PPA2, PPAT, PPBP, PPCS, PPFIBP1, PPFIBP2, PPIA, PPIB, PPID, PPIE, PPIF, PPIG, PPIH, PPIL1, PPIL3, PPL, PPME1, PPOX, PPP1CA, PPP1CB, PPP1CC, PPP1R12A, PPP1R2, PPP1R7, PPP2R1A, PPP2R2A, PPP2R2D, PPP2R5A, PPP2R5D, PPP4C, PPP4R1, PPP4R2, PPP4R3B, PPP5C, PPT1, PRCP, PRDX1, PRDX2, PRDX3, PRDX4, PRDX5, PRDX6, PRELP, PREP, PRKAA1, PRKACA, PRKAG1, PRKAR1A, PRKAR2A, PRKAR2B, PRKCD, PRKCSH, PRKD2, PRKDC, PRKRA, PRMT1, PRMT5, PROS1, PRP4K, PRPF19, PRPF3, PRPF4, PRPF40A, PRPF6, PRPF8, PRPH, PRPS1, PRPS1L1, PRPS2, PRRC1, PRSS3, PRTN3, PRUNE1, PSAP, PSAT1, PSIP1, PSMA1, PSMA3, PSMA5, PSMA7, PSMB10, PSMB4, PSMB5, PSMB6, PSMB7, PSMB8, PSMB9, PSMC1, PSMC2, PSMC3, PSMC5, PSMD1, PSMD10, PSMD11, PSMD13, PSMD14, PSMD2, PSMD4, PSMD5, PSMD6, PSMD9, PSME1, PSME2, PSME3, PSPC1, PTBP1, PTER, PTGES2, PTGES3, PTGFRN, PTGIS, PTGS1, PTK2, PTK7, PTMA, PTMS, PTP4A2, PTPN1, PTPN11, PTPN12, PTPN23, PTPN6, PTPRC, PTPRD, PTPRF, PTRH2, PUF60, PUM1, PUM2, PUM3, PURA, PURB, PUS1, PUS7, PWP1, PWP2, PXN, PYCR1, PYCR2, PYCR3, PYGB, PYM1, PZP, QDPR, QKI, QRICH1, QSOX1, RAB11A, RAB11B, RAB12, RAB14, RAB18, RAB21, RAB22A, RAB23, RAB2A, RAB2B, RAB31, RAB34, RAB35, RAB3D, RAB3GAP1, RAB4A, RAB6A, RAB6B, RAB7A, RAB9A, RABGAP1, RABGGTA, RAC1, RAC2, RAD21, RAD23A, RAD23B, RAD50, RAI14, RALA, RALY, RAN, RANBP1, RANBP2, RANBP3, RANBP6, RAP1A, RAP1B, RAP1GDS1, RAP2A, RASAL1, RAVER1, RB1, RBBP4, RBBP7, RBBP9, RBM10, RBM12, RBM14, RBM17, RBM25, RBM26, RBM27, RBM28, RBM3, RBM34, RBM39, RBM4, RBM42, RBM6, RBMS1, RBMS2, RBMX, RBP1, RCC1, RCC2, RCN1, RCN2, RCOR1, RCOR3, RDH11, RDH13, RDH14, RDX, RECQL, REEP5, RELA, RELCH, RER1, RETSAT, REXO2, RFC2, RFC3, RFC4, RFC5, RHEB, RHOA, RHPN2, RIC8A, RIF1, RING1, RIOX2, RNF20, RNF213, RNF214, RNH1, RNMT, RO60, ROCK1, ROCK2, RP2, RPA1, RPA2, RPA3, RPE, RPIA, RPL10A, RPL13, RPL13A, RPL14, RPL18, RPL22, RPL23A, RPL26, RPL26L1, RPL27A, RPL28, RPL4, RPL6, RPL7A, RPL7L1, RPLP0, RPLP2, RPN1, RPN2, RPS11, RPS13, RPS19, RPS2, RPS27, RPS3A, RPS4X, RPS4Y1, RPS6, RPS6KA1, RPS6KA3, RPS8, RPSA, RRAGA, RRAGB, RRAS, RRAS2, RRBP1, RRM1, RRM2B, RRP1, RRP1B, RRP9, RRS1, RSF1, RSL1D1, RTF1, RTN3, RTN4, RUFY1, RUSF1, RUVBL1, RUVBL2, S100A1, S100A10, S100A11, S100A13, S100A14, S100A16, S100A2, S100A4, S100A6, S100A8, S100A9, SAA4, SACM1L, SAE1, SAFB2, SAMD9, SAMD9L, SAMHD1, SAMM50, SAP30BP, SARS2, SART3, SCAMP1, SCARB2, SCCPDH, SCFD1, SCLY, SCO1, SCO2, SCP2, SCPEP1, SCRIB, SCRN1, SCRN2, SCYL1, SCYL2, SDAD1, SDCBP, SDF2, SDF2L1, SDF4, SDHA, SDHB, SDHC, SEC16A, SEC23B, SEC23IP, SEC24B, SEC24C, SEC31A, SEC61A1, SEC61A2, SEC61B, SEC63, SEL1L, SEPHS1, SEPTIN10, SEPTIN11, SEPTIN4, SEPTIN6, SEPTIN7, SEPTIN8, SERBP1, SERPINA1, SERPINA3, SERPINA4, SERPINA6, SERPINB1, SERPINB6, SERPINB8, SERPIND1, SERPINF1, SERPINF2, SERPING1, SET, SF1, SF3A3, SF3B2, SF3B3, SF3B5, SFN, SFPQ, SFXN1, SGPL1, SGTA, SH3BGRL, SH3BGRL3, SH3BP1, SH3GL1, SH3GLB1, SH3GLB2, SH3KBP1, SH3PXD2B, SHC1, SHMT1, SHMT2, SHTN1, SIL1, SIN3A, SIRT5, SKIC2, SLC12A2, SLC12A7, SLC16A3, SLC1A5, SLC25A1, SLC25A10, SLC25A11, SLC25A12, SLC25A13, SLC25A20, SLC25A22, SLC25A24, SLC25A3, SLC25A4, SLC25A5, SLC27A1, SLC29A1, SLC2A1, SLC30A9, SLC33A1, SLC34A2, SLC3A2, SLC44A1, SLC44A2, SLC4A1, SLC4A2, SLFN5, SLK, SLPI, SLTM, SMARCA1, SMARCA2, SMARCA5, SMARCB1, SMARCC1, SMARCC2, SMARCD1, SMC1A, SMC2, SMC3, SMC4, SMCHD1, SMN1, SMNDC1, SMS, SMYD5, SNAP23, SNAP29, SNCG, SND1, SNRPA, SNRPA1, SNRPB2, SNX1, SNX12, SNX2, SNX3, SNX4, SNX5, SNX9, SOD1, SOD2, SON, SORBS1, SORBS2, SORD, SORL1, SORT1, SP100, SPARC, SPART, SPCS2, SPCS3, SPG21, SPG7, SPINT1, SPINT2, SPON1, SPR, SPTA1, SPTAN1, SPTBN1, SPTBN2, SPTLC1, SQOR, SQSTM1, SRC, SRI, SRM, SRP14, SRP19, SRP54, SRP68, SRP72, SRP9, SRPRA, SRPRB, SRRM1, SRRM2, SSB, SSBP1, SSH3, SSR1, SSRP1, ST13, STAB1, STAG1, STAG2, STAT1, STAT2, STAT3, STAT5A, STAT5B, STAT6, STAU1, STIM1, STIP1, STK10, STK24, STK3, STK4, STMN1, STOML2, STRAP, STRBP, STT3A, STT3B, STX12, STX18, STX7, STXBP2, STXBP3, SUB1, SUCLA2, SUCLG1, SUCLG2, SUGT1, SUMF2, SUMO1, SUPT16H, SUPT5H, SUPV3L1, SURF4, SUSD2, SVIL, SWAP70, SYK, SYMPK, SYNCRIP, SYNE1, SYNE2, SYNPO, SYPL1, TACSTD2, TAGLN, TAGLN2, TALDO1, TAOK3, TAP1, TAPBP, TARDBP, TARS1, TARS2, TATDN1, TBC1D10B, TBC1D13, TBC1D15, TBC1D4, TBC1D5, TBC1D9B, TBCA, TBCB, TBCC, TBCD, TBL1XR1, TBL2, TBL3, TCEA1, TCEA2, TCEAL5, TCERG1, TCIRG1, TCOF1, TCP1, TEX10, TF, TFAM, TFG, TFRC, TGFBI, TGOLN2, THBS1, THBS2, THBS3, THNSL1, THOC1, THOC2, THOC6, THOP1, THRAP3, THSD4, THUMPD1, THYN1, TIA1, TIAL1, TIMCC, TIMM13, TIMM44, TIMM50, TIMM8A, TIMM9, TIPRL, TJP2, TKT, TLN1, TLN2, TM9SF1, TM9SF4, TMCO1, TMED1, TMED10, TMED2, TMED4, TMED5, TMED7, TMED9, TMEM109, TMEM33, TMEM43, TMEM87A, TMLHE, TMOD3, TMPO, TMT1A, TNFAIP2, TNPO1, TNPO3, TNS1, TNS2, TNS3, TNXB, TOLLIP, TOM1, TOMM22, TOMM34, TOMM40, TOMM70, TOP1, TOP1MT, TOP2A, TOR1AIP1, TP53BP1, TP53RK, TPD52, TPD52L1, TPD52L2, TPI1, TPM1, TPM3, TPM4, TPP1, TPP2, TPPP3, TPR, TPT1, TRA2A, TRAM1, TRAP1, TRAPPC3, TRIM21, TRIM22, TRIM28, TRIM33, TRIM47, TRIOBP, TRIP10, TRIP12, TRIP13, TRIP6, TRIR, TRMT1, TRMT6, TRNT1, TRUB1, TSC22D1, TSFM, TSN, TSNAX, TSPAN14, TSPO, TSSC4, TST, TTC1, TTLL12, TTR, TUBA1B, TUBA1C, TUBA4A, TUBA8, TUBAL3, TUBB, TUBB2B, TUBB6, TUBB8, TUBG1, TUFM, TXLNA, TXN, TXN2, TXNDC12, TXNDC17, TXNDC5, TXNL1, TXNRD1, TXNRD2, U2AF1, U2AF1L4, UACA, UAP1L1, UBAP2, UBAP2L, UBE2D2, UBE2D3, UBE2H, UBE2I, UBE2L3, UBE2L6, UBE2M, UBE2N, UBE2O, UBE2V2, UBE2Z, UBE3A, UBE3C, UBE4A, UBFD1, UBL4A, UBQLN2, UBR4, UCHL1, UCHL5, UFC1, UFD1, UFM1, UGDH, UHRF2, UMPS, UNC119B, UNC45A, UPF1, UPF2, UQCRC1, UQCRC2, UQCRFS1, UQCRH, UQCRQ, URB1, UROD, USO1, USP10, USP14, USP15, USP24, USP39, USP47, USP48, USP5, USP7, USP9X, USP9Y, UTP14A, UTP15, UTP18, UTP4, UTRN, VAC14, VAMP8, VANGL1, VAPA, VAPB, VARS1, VASN, VASP, VAT1, VAV1, VBP1, VCAM1, VCAN, VCL, VCP, VDAC1, VDAC2, VDAC3, VIM, VPS11, VPS13C, VPS16, VPS25, VPS26A, VPS26B, VPS28, VPS29, VPS33A, VPS35, VPS36, VPS4A, VPS4B, VPS50, VRK1, VTA1, VTN, WARS2, WASHC5, WBP11, WBP2, WDFY1, WDR1, WDR18, WDR3, WDR37, WDR5, WDR70, WDR77, WDR82, WDR91, WNK1, WRNIP1, XPC, XPNPEP1, XPO1, XPO5, XPO7, XPOT, XRCC1, XRCC5, XRCC6, XRN2, YAP1, YARS1, YARS2, YES1, YIPF5, YKT6, YLPM1, YME1L1, YTHDF2, YTHDF3, YWHAB, YWHAE, YWHAG, YWHAH, YWHAQ, YWHAZ, YY1, ZC3H11A, ZC3H15, ZC3HAV1L, ZCCHC8, ZFPL1, ZFR, ZMPSTE24, ZMYM3, ZMYM4, ZMYND8, ZNF185, ZNF384, ZNF512, ZYX, ZZEF1
Column: 10.1074_M116.060301_mcp.M116.060301-3.xlsx-Table_S8-Unnamed_1
Caption: Supplemental Data

Paper: PMC5217778 (part 2 of 4)
